Gene lists read by software from the paper's tables and supplementary files (Rummagene). Names were converted to human gene symbols, whatever the organism studied; row order is not kept.

Genes (6): C2, C3, C4A, C5, C6, C7
Column: 41467_2026_77615_MOESM5_ESM.xlsx-Figure_5_P01-备注; 41467_2026_77615_MOESM5_ESM.xlsx-Figure_5_P02-备注; 41467_2026_77615_MOESM5_ESM.xlsx-Figure_5_P03-备注; 41467_2026_77615_MOESM5_ESM.xlsx-Figure_5_P04-备注; 41467_2026_77615_MOESM5_ESM.xlsx-P05_not_incluede-备注; and 14 more

Genes (5): C2, C3, C4A, C5, C6
Column: 41467_2026_77615_MOESM5_ESM.xlsx-P08_not_included-备注

Paper: PMC13645792
